Paper: PMC8983181
Source: Rummagene, which extracts columns of genes from supplementary tables. Genes are given as human symbols even where the study used another organism, and not in the table's order.

Column: JO2022-1531474.nxml--Gene
Caption: articles, we summarized a total of 17 regulatory factors associated with m5C RNA methylation (**Table 1**)  Details of m5C RNA methylation regulatorsDOP2NSUN2NSUN3NSUN4NSUN5NSUN6NSUN7DNMT1TRDMT1DNMT3ADNMT3BALYREFYBX1TET1TET2TET3ALKBH1
Genes (16): ALKBH1, ALYREF, DNMT1, DNMT3A, DNMT3B, NSUN2, NSUN3, NSUN4, NSUN5, NSUN6, NSUN7, TET1, TET2, TET3, TRDMT1, YBX1
